Paper: PMC5377430
Gene lists read by software from the paper's tables and supplementary files (Rummagene). Names were converted to human gene symbols, whatever the organism studied; row order is not kept.

Column: main.nxml--Patients
Caption: The results of the neuropsychological assessment are reported in **Table 2**  Patients' neuropsychological assessmentIRPErrCA1CA2CA3CA4CA5CA6CA7CA8CA9Cut-off
Genes (10): CA2 CA8 CA1 CA7 CA5A CA4 INSR CA3 CA9 CA6
